Paper: PMC10802568
Gene lists read by software from the paper's tables and supplementary files (Rummagene). Names were converted to human gene symbols, whatever the organism studied; row order is not kept.

Column: media-7.xlsx-pairwise_region_comparisons-Gene_Symbol
Genes (36): VPS45, PCLO, TULP3, KCTD13, SCNM1, SIVA1, CCDC24, PMM1, NTRK2, KCNC1, MME, CDK2AP1, RGS6, PAX6, ECM1, TNNC1, POC1A, NCK1, KCNB1, PDE8A, KCNQ5, JAK2, ACY1, LETM2, MYO18A, NEGR1, RINT1, CSMD1, GRM5, TRPT1, EXOC3L4, PCDH8, DLG4, PSD, TEF, INF2
